Paper: PMC4972251
Gene lists read by software from the paper's tables and supplementary files (Rummagene). Names were converted to human gene symbols, whatever the organism studied; row order is not kept.

Column: pone.0159870.s004.xlsx-Network_list-Unnamed_1
Caption: binding protein beta (C/EBPβ) and peroxisome proliferator-activated receptor gamma (PPARγ) (Fig 2; Table 2; **S2 Table**)  Transcription factor networks.Transcription factor networks involving the 69 most significantly altered genes from affymetrix analysis of R6/2 versus WT inguinal WAT.(XLSX)  Click here for additional data file
Genes (19): STAT5A, CREB1, KLF15, NFIA, MYC, SP7, RUNX2, ID2, IRF8, STAT3, RXRA, ZNF143, REST, HIF1A, NR2F1, SPI1, PPARG, SP1, VDR
